Gene lists read by software from the paper's tables and supplementary files (Rummagene). Names were converted to human gene symbols, whatever the organism studied; row order is not kept.

Genes (7): APOE, DCAKD, EFEMP1, PLEKHG1, SH3PXD2A, TRIM65, ZAN
Column: Data_Sheet_4.pdf-2-Gene

Genes (8): ARHGEF12, COG2, MTMR9, PRTFDC1, SLC38A1, STAU2, STON1, VCAN
Column: Data_Sheet_4.pdf-4-FHL5

Genes (6): APOE, H3-3A, NMT1, SLC38A1, UFL1, WBP2
Column: Data_Sheet_4.pdf-19-DCAKD

Genes (9): ACOX1, APOC1, APOE, HEXIM1, NMT1, SLC38A1, STAU2, UFL1, WBP2
Column: Data_Sheet_4.pdf-20-EFEMP1

Genes (12): ACOX1, APOC1, APOE, DCAKD, EFEMP1, F12, GALK1, HEXIM1, SLC38A1, STAU2, STN1, UFL1
Column: Data_Sheet_4.pdf-21-APOE

Genes (9): APOC1, APOE, EFEMP1, GALK1, HEXIM1, NMT1, STN1, UFL1, WBP2
Column: Data_Sheet_4.pdf-22-APOE_APOC1

Genes (10): ACOX1, APOC1, APOE, COG2, EFEMP1, H3-3A, HEXIM1, NMT1, STAU2, UFL1
Column: Data_Sheet_4.pdf-24-STAU2_EFEM

Genes (9): APOC1, APOE, H3-3A, MTMR9, NMT1, SLC38A1, STAU2, STN1, WBP2
Column: Data_Sheet_4.pdf-25-ACOX1

Genes (10): APOC1, APOE, EFEMP1, EVPL, HEXIM1, NMT1, SH3PXD2A, STAU2, UFL1, WBP2
Column: Data_Sheet_4.pdf-26-APOE

Genes (10): APOC1, APOE, EVPL, GALK1, H3-3A, MTMR9, NMT1, STN1, UFL1, WBP2
Column: Data_Sheet_4.pdf-27-NMT1

Genes (9): ACOX1, APOC1, APOE, GALK1, H3-3A, NMT1, SLC38A1, STON1, WBP2
Column: Data_Sheet_4.pdf-28-UFL1_APOE

Genes (11): ACOX1, APOC1, APOE, H3-3A, HEXIM1, MTMR9, NMT1, SLC38A1, STAU2, STN1, WBP2
Column: Data_Sheet_4.pdf-30-APOE

Genes (6): APOE, DCAKD, HEXIM1, NMT1, SH3PXD2A, STON1
Column: Data_Sheet_4.pdf-31-APOE_HEXIM

Genes (11): APOE, EFEMP1, GPC5, NMT1, SH3PXD2A, SLC38A1, STAU2, STN1, STON1, UFL1, WBP2
Column: Data_Sheet_4.pdf-32-APOE

Genes (12): ACOX1, APOC1, APOE, F12, H3-3A, MTMR9, NMT1, SLC38A1, STN1, STON1, UFL1, WBP2
Column: Data_Sheet_4.pdf-33-APOC1

Genes (7): APOE, EVPL, H3-3A, HEXIM1, MTMR9, SLC38A1, UFL1
Column: Data_Sheet_4.pdf-34-WBP2

Genes (10): APOC1, APOE, GALK1, H3-3A, SLC38A1, STAU2, STN1, STON1, UFL1, WBP2
Column: Data_Sheet_4.pdf-35-H3-3A

Genes (12): ACOX1, APOE, EFEMP1, F12, GALK1, GPC5, HEXIM1, NMT1, SH3PXD2A, SLC38A1, STAU2, WBP2
Column: Data_Sheet_4.pdf-36-APOC1

Genes (11): ACOX1, APOC1, APOE, GALK1, HEXIM1, NMT1, SLC38A1, STAU2, STON1, UFL1, WBP2
Column: Data_Sheet_4.pdf-37-HEXIM1

Genes (10): ACOX1, APOE, DCAKD, EFEMP1, GALK1, H3-3A, HEXIM1, SLC38A1, STON1, UFL1
Column: Data_Sheet_4.pdf-38-STAU2_APOE

Genes (12): APOC1, APOE, COG2, EFEMP1, EVPL, GALK1, GPC5, H3-3A, HEXIM1, NMT1, STN1, UFL1
Column: Data_Sheet_4.pdf-40-APOE

Genes (8): APOC1, APOE, H3-3A, NMT1, SLC38A1, STAU2, STN1, UFL1
Column: Data_Sheet_4.pdf-41-APOE_GPC5

Genes (9): APOE, GALK1, H3-3A, HEXIM1, NMT1, SLC38A1, STAU2, UFL1, WBP2
Column: Data_Sheet_4.pdf-43-Unnamed_6

Genes (9): APOE, F12, H3-3A, HEXIM1, SLC38A1, STAU2, STON1, UFL1, WBP2
Column: Data_Sheet_4.pdf-44-H3-3A

Genes (11): APOC1, APOE, COG2, EFEMP1, EVPL, NMT1, SLC38A1, STAU2, STN1, UFL1, WBP2
Column: Data_Sheet_4.pdf-45-Unnamed_6

Genes (8): ACOX1, APOE, DCAKD, GALK1, H3-3A, NMT1, SLC38A1, WBP2
Column: Data_Sheet_4.pdf-47-SLC38A1

Genes (9): APOE, DCAKD, EVPL, GALK1, H3-3A, NMT1, SLC38A1, STON1, UFL1
Column: Data_Sheet_4.pdf-48-UFL1

Genes (12): APOE, COG2, DCAKD, EFEMP1, GALK1, H3-3A, HEXIM1, NMT1, SLC38A1, STAU2, STN1, UFL1
Column: Data_Sheet_4.pdf-49-EFEMP1

Genes (11): APOC1, APOE, EFEMP1, EVPL, H3-3A, HEXIM1, MTMR9, NMT1, SLC38A1, STAU2, UFL1
Column: Data_Sheet_4.pdf-50-APOE

Genes (9): APOE, EFEMP1, H3-3A, HEXIM1, SLC38A1, STAU2, STON1, UFL1, WBP2
Column: Data_Sheet_4.pdf-51-APOE

Genes (8): APOE, COG2, HEXIM1, NMT1, SLC38A1, STAU2, STN1, UFL1
Column: Data_Sheet_4.pdf-52-APOE

Genes (7): APOE, DCAKD, EFEMP1, GALK1, HEXIM1, MTMR9, UFL1
Column: Data_Sheet_4.pdf-53-SLC38A1

Paper: PMC12812530
